Gene lists read by software from the paper's tables and supplementary files (Rummagene). Names were converted to human gene symbols, whatever the organism studied; row order is not kept.

Genes (16): ACAD10, ACYP2, ATP5MC1, COX11, CPS1, CYP24A1, CYP27B1, GCK, KIF1B, LIPC, PEMT, PFKP, PLPP3, PPARG, SOD1, ZNF746
Column: v1.xml-Table_1-Gene

Genes (19): ACAD11, ACYP2, ALOX5, CERS2, CPS1, CPT1A, CYBA, FADS1, GCK, GPAM, HK1, HMGCR, LIPC, MRPL33, MSRA, PHB1, SPTLC3, TOMM20, TUFM
Column: v1.xml-Table_2-Gene

Paper: PMC7508824
